Paper: PMC7667319
Source: Rummagene, which extracts columns of genes from supplementary tables. Genes are given as human symbols even where the study used another organism, and not in the table's order.

Column: BRB3-10-e01817.nxml--Genes
Caption: instructions. The qRT‐PCR assays for relative quantification of the respective gene expression (e.g., GNE, SLC**1**)  The primer and the accession number of genesHousekeeping Geneβ‐actinGAPDHGenes of InterestGNESLC17A5ST8SiaIVBDNF
Genes (5): BDNF GAPDH GNE SLC17A5 ST8SIA4
